Gene lists read by software from the paper's tables and supplementary files (Rummagene). Names were converted to human gene symbols, whatever the organism studied; row order is not kept.

Genes (1909): AAK1, AASDHPPT, ABAT, ABCA2, ABCB9, ABCG2, ABCG4, ABHD12, ABHD17A, ABHD17B, ABHD6, ABHD8, ABI2, ABR, ACBD5, ACBD7, ACER3, ACHE, ACOT13, ACOT7, ACOT8, ACSBG1, ACSL6, ACTL6B, ACTR3B, ACTR6, ACYP1, ACYP2, ADAM22, ADAP1, ADARB2, ADCY1, ADCY2, ADCY8, ADCYAP1R1, ADD2, ADGRA1, ADGRB1, ADGRB2, ADGRB3, ADGRL1, ADGRL3, ADIPOR2, ADORA1, AGAP1, AGAP2, AGAP3, AGBL4, AGGF1, AGPAT3, AGPAT4, AGTPBP1, AHCYL1, AIF1L, AIFM3, AIG1, AIRE, AJAP1, AK5, AKAIN1, AKAP11, AKAP6, AKTIP, ALAD, ALDH1A1, ALDH5A1, ALDH6A1, ALDH7A1, ALDOC, ALKBH6, AMER2, AMER3, AMN1, AMPH, AMZ1, ANAPC13, ANK2, ANK3, ANKIB1, ANKRD13B, ANKRD34B, ANKRD34C, ANKRD40, ANKRD46, ANKRD65, ANKS1B, ANLN, ANO4, ANP32E, AP2B1, AP3B2, AP3M2, AP3S2, APBA1, APBA2, APBB1, APC, APC2, APLNR, APLP1, APOE, APP, AQP4, ARF3, ARFGEF3, ARHGAP12, ARHGAP21, ARHGAP22, ARHGAP5, ARHGDIG, ARHGEF37, ARHGEF4, ARL3, ARL6, ARL6IP1, ARL8A, ARLN, ARMC1, ARNT2, ARPP19, ARV1, ASB1, ASCL1, ASF1A, ASIC1, ASIC2, ASPA, ASPDH, ASPHD1, ASPNAT, ASRGL1, ASTN1, ASTN2, ATAT1, ATCAY, ATG3, ATG4C, ATL1, ATOX1, ATP13A2, ATP1A2, ATP1A3, ATP1B1, ATP1B2, ATP2B2, ATP5F1E, ATP5ME, ATP5MJ, ATP6V0A1, ATP6V0B, ATP6V0C, ATP6V0E2, ATP6V1A, ATP6V1B2, ATP6V1C1, ATP6V1D, ATP6V1E1, ATP6V1F, ATP6V1G2, ATP6V1H, ATP8A2, ATP9A, ATPAF1, ATXN7L3, ATXN7L3B, AZIN2, B3GALT1, B3GAT1, B3GAT2, B3GAT3, B4GALNT1, B4GALNT4, B4GAT1, BAALC, BABAM1, BACE1, BAD, BAG4, BARHL1, BBOX1, BCAN, BCAS1, BCAS2, BCL2L2, BEND6, BEST1, BHLHA9, BHLHE41, BID, BLOC1S1, BLOC1S2, BMERB1, BMP7, BOK, BOLA2B, BORCS5, BORCS8, BPGM, BRD7, BRF1, BRINP1, BRINP2, BRINP3, BRSK1, BRSK2, BSCL2, BSN, BTBD17, BTBD2, BTBD3, BTRC, C10orf105, C10orf90, C11orf87, C12orf76, C14orf132, C16orf46, C18orf32, C19orf25, C19orf73, C1QL1, C1QL2, C1QTNF4, C1orf122, C1orf216, C1orf52, C21orf91, C2CD4C, C2orf69, C2orf72, C2orf76, C2orf80, C3orf70, C4orf33, C4orf50, C9orf78, CA10, CA11, CA14, CABCOCO1, CABLES1, CABP1, CABP7, CACNA1A, CACNA1B, CACNA1E, CACNA1G, CACNB4, CACNG2, CACNG3, CACNG4, CACNG5, CACNG7, CACNG8, CACYBP, CADM2, CADM4, CADPS, CALCR, CALHM1, CALM1, CALM2, CALM3, CALN1, CALY, CAMK2A, CAMK2B, CAMK2N1, CAMK2N2, CAMKMT, CAMKV, CAMTA1, CARNS1, CASD1, CASKIN1, CBLN1, CBLN2, CBR1, CBX1, CCDC106, CCDC177, CCDC184, CCDC25, CCDC85A, CCDC85B, CCDC88A, CCDC90B, CCDC92, CCK, CCM2, CCNE2, CCP110, CCSAP, CDH10, CDH20, CDH8, CDH9, CDIP1, CDK14, CDK18, CDK19, CDK2AP1, CDK5, CDK5R1, CDK5R2, CDKN2D, CDR2L, CDS2, CELF4, CELF5, CELSR2, CEND1, CENPB, CENPQ, CEP15, CEP170, CEP78, CEP97, CERCAM, CERS1, CFAP126, CGREF1, CHADL, CHCHD6, CHN1, CHRM5, CHRNA4, CHRNA6, CHRNB2, CHRNB3, CHST1, CHST10, CHST6, CINP, CIPC, CISD2, CIT, CLASP2, CLCN3, CLDN11, CLDND1, CLEC2L, CLEC9A, CLIP2, CLIP3, CLN8, CLNS1A, CLU, CLVS1, CLVS2, CMAS, CMC2, CMTM4, CMTM5, CNDP1, CNGB1, CNIH2, CNIH3, CNMD, CNP, CNPY1, CNRIP1, CNTN1, CNTN2, CNTNAP2, CNTNAP4, CNTNAP5, COA3, COA5, COBL, COL20A1, COL9A1, COL9A2, COL9A3, COLGALT2, COMMD9, COPS9, CORO2B, COX4I1, COX6A1, CPE, CPEB1, CPEB3, CPLX1, CPLX2, CPNE2, CPNE6, CPNE9, CPOX, CPT1C, CRB1, CRB2, CRBN, CREG2, CRIPT, CRMP1, CRYBB1, CRYGA, CRYGD, CRYL1, CSMD1, CSMD2, CSMD3, CSPG5, CSRNP3, CST3, CSTPP1, CTNNA2, CTNNA3, CTNND2, CTTNBP2, CTXN1, CTXN2, CTXN3, CTXND1, CX3CR1, CXXC4, CXXC5, CYFIP2, CYP46A1, DAAM2, DAO, DBNDD1, DBNDD2, DBX2, DCAKD, DCK, DCLK1, DCLK2, DCTN1, DCTN4, DCTN6, DDA1, DDAH1, DDHD2, DDR1, DEAF1, DEF8, DENND11, DENND2A, DENND5A, DESI1, DFFA, DGKB, DHFR, DIP2B, DIPK1A, DIPK1C, DIRAS2, DIS3L, DISP3, DLEU7, DLG1, DLG2, DLG4, DLGAP1, DLGAP3, DLL3, DMTN, DNAH17, DNAJB2, DNAJC12, DNAJC15, DNAJC18, DNAJC5, DNAJC6, DNAJC7, DNAL1, DNER, DNM1, DNM1L, DNM3, DOCK1, DOCK10, DOCK3, DOHH, DOK5, DOK6, DPF1, DPP10, DPP6, DPY30, DPYSL2, DPYSL4, DPYSL5, DRC8, DRD2, DRD5, DSCAM, DSCAML1, DSTYK, DTD2, DTNA, DTNB, DTNBP1, DUS4L, DYNC1I1, DYNC1I2, DYNC1LI2, DYNLL1, DYNLL2, DYNLRB1, ECE2, EDIL3, EEF1E1, EFHD1, EFR3B, EHD3, EID2, EID2B, EIF4E, EIF4E1B, ELAPOR2, ELAVL2, ELAVL3, ELAVL4, ELFN2, ELMO1, ELMOD1, ELOVL2, ELOVL7, EMC2, EML2, EN1, EN2, ENHO, ENKUR, ENO2, ENO4, ENOPH1, ENOX1, ENPP2, ENPP4, ENPP5, ENPP6, ENTREP2, EPB41L1, EPB41L3, EPHA5, EPHX4, EPN2, EPS15, ERBB4, ERBIN, ERC2, ERI3, ERMN, ERMP1, ETFRF1, ETNPPL, EVI2A, EVI5L, EVL, FA2H, FABP7, FAHD2B, FAIM, FAIM2, FAM107A, FAM107B, FAM124A, FAM131B, FAM131C, FAM135B, FAM13C, FAM149B1, FAM163B, FAM168A, FAM169A, FAM171A1, FAM171A2, FAM171B, FAM177A1, FAM178B, FAM181B, FAM217B, FAM219A, FAM221A, FAM222A, FAM228B, FAM234B, FAM241B, FAM43B, FAM47E, FAM81A, FAM90A1, FBLL1, FBXL16, FBXO2, FBXO41, FBXO44, FBXO45, FBXW11, FBXW4, FCHO1, FDX2, FEZ1, FEZF1, FFAR1, FGF1, FGF20, FGFBP3, FGFR2, FHIT, FIS1, FKBP1B, FMN2, FMNL2, FN3K, FN3KRP, FNDC10, FNTA, FNTB, FOLH1, FOXB1, FOXD4L3, FOXRED1, FOXRED2, FRA10AC1, FRMD5, FRMPD2, FRRS1L, FRS3, FSD1, FSD1L, FSTL5, FTCDNL1, FUT9, FXYD7, FYN, FZD9, GAB2, GABARAPL2, GABBR1, GABBR2, GABRA1, GABRA2, GABRA4, GABRA6, GABRB1, GABRB2, GABRB3, GABRD, GABRG1, GABRG2, GAD1, GAD2, GAL3ST1, GALC, GALNT13, GALNT9, GALNTL6, GALP, GAP43, GAREM2, GAS7, GATB, GBX2, GCSH, GDAP1, GDAP1L1, GDF1, GDF11, GDPD1, GET1, GFAP, GJC2, GLDN, GLRA1, GLRA3, GLRB, GLUD1, GMFB, GNA12, GNAI1, GNAL, GNAO1, GNAQ, GNAZ, GNB1, GNG13, GNG3, GNG4, GNG7, GNL1, GNPTG, GOLGA7, GOLGA7B, GPC5, GPM6A, GPR137B, GPR137C, GPR139, GPR149, GPR151, GPR158, GPR162, GPR19, GPR26, GPR27, GPR37, GPR37L1, GPR45, GPR62, GPR75, GPR85, GPRC5B, GPRIN1, GPSM2, GRIA1, GRIA2, GRIA4, GRID1, GRIK1, GRIK2, GRIK4, GRIN1, GRIN2B, GRIN2D, GRIN3A, GRM1, GRM3, GRM4, GRM5, GRM7, GRM8, GSG1L, GSX1, GUK1, H2AZ2, HABP4, HACD3, HACE1, HAGHL, HAP1, HAPLN2, HAPLN4, HARS1, HBS1L, HCN2, HCRTR2, HDAC11, HDDC2, HDGFL3, HDHD2, HECW1, HEPACAM, HES6, HHIP, HHIPL1, HHLA1, HIGD1A, HIGD1B, HINT3, HIP1R, HIPK2, HMBOX1, HMGCLL1, HMSD, HMX1, HOXD1, HPCA, HPCAL4, HPF1, HPSE2, HRAS, HRH3, HS3ST4, HS3ST5, HSBP1, HSD11B1L, HSP90AA1, HSPA2, HTR1A, HTR5A, HVCN1, ICOSLG, IDNK, IFI27L2, IFIT2, IFNA21, IFNA6, IFT80, IGDCC3, IGIP, IGLON5, IGSF11, IGSF21, IGSF8, IL17D, IMMP1L, INA, INIP, INPP5F, INSM2, INSYN1, INSYN2A, IPO13, IQCE, IQCK, IQSEC3, ISCA1, ITM2C, ITPK1, ITPKB, ITPRID1, JAKMIP1, JAKMIP2, JAKMIP3, JOSD2, JPH3, JPH4, JPT2, KAT2B, KAZN, KBTBD11, KBTBD3, KBTBD6, KCNA1, KCNA2, KCNA6, KCNAB2, KCNC1, KCNC2, KCNC4, KCND2, KCND3, KCNG4, KCNH8, KCNIP1, KCNIP4, KCNJ10, KCNJ6, KCNJ9, KCNK10, KCNK4, KCNK9, KCNMB2, KCNMB4, KCNN1, KCNN3, KCNQ2, KCNQ3, KCNV1, KCTD17, KCTD2, KCTD21, KCTD4, KCTD6, KCTD7, KCTD8, KHDC1, KIAA0319, KIAA0408, KIAA0513, KIAA0930, KIAA1549L, KIAA1755, KIDINS220, KIF13B, KIF1A, KIF1B, KIF1C, KIF21A, KIF21B, KIF25, KIF26B, KIF3A, KIF3B, KIF3C, KIF5A, KIF5B, KIF5C, KIF6, KIFAP3, KIRREL3, KLC1, KLHL1, KLHL2, KLHL32, KLHL5, KLK6, KLRC2, KLRC3, KNCN, KNDC1, KRT222, KYAT1, LACC1, LANCL1, LANCL2, LARP6, LARS2, LCN9, LDLRAD4, LGALS13, LGALS16, LGI1, LGI3, LHFPL3, LHFPL4, LHPP, LHX5, LIG4, LIMCH1, LIMK1, LIN7B, LINGO1, LIX1, LLGL1, LMBRD1, LMO2, LMTK3, LMX1B, LPAR1, LRFN1, LRFN2, LRP1B, LRRC3B, LRRC4, LRRC4B, LRRC4C, LRRC55, LRRC63, LRRC7, LRRC8D, LRRCC1, LRRN1, LRRTM2, LRRTM3, LRTM2, LSAMP, LTAP1, LUZP2, LY6H, LYPD1, LYPD6, LYRM2, LYRM7, LYRM9, LYSMD2, LZIC, LZTS3, MACIR, MAG, MAGI2, MANEAL, MAP1A, MAP1B, MAP1LC3A, MAP1LC3B, MAP2, MAP2K4, MAP3K10, MAP3K13, MAP3K9, MAP4, MAP4K4, MAP6, MAP6D1, MAP7, MAP9, MAPK10, MAPK3, MAPK4, MAPK8IP1, MAPK8IP2, MAPK8IP3, MAPK9, MAPRE2, MAPRE3, MAPT, MARCHF1, MARCHF2, MARCKSL1, MAST1, MAST3, MATR3, MBLAC2, MBOAT2, MBP, MCF2L2, MCM7, MCRIP1, MCUR1, MDGA2, MED29, MEGF10, MEGF11, MEPE, METRN, METTL21A, MFAP3L, MFRP, MFSD6, MGAT3, MGAT5, MGAT5B, MICOS10, MIEN1, MIGA1, MKRN3, MLC1, MLLT11, MLST8, MMD2, MMP16, MOAP1, MOB3B, MOBP, MOCS2, MOG, MON1A, MORF4L1, MORN4, MPP2, MPPED1, MRAS, MRFAP1, MRFAP1L1, MRO, MRPL48, MRPS14, MRPS28, MSANTD4, MSI2, MT3, MTCL3, MTMR10, MTMR7, MTMR9, MTSS2, MTURN, MVB12B, MYH15, MYO5A, MYO6, MYRF, MYRIP, MYT1, MYT1L, NAA38, NABP2, NACAD, NACC2, NALCN, NALF1, NANOS3, NAP1L4, NAP1L5, NAPB, NAPEPLD, NAPG, NAT14, NCAM1, NCAM2, NCAN, NCDN, NCS1, NDFIP1, NDRG2, NDRG3, NDRG4, NDUFA2, NDUFA3, NDUFA5, NDUFAF8, NDUFB8, NECAB1, NECAB2, NECAP1, NEFH, NEFM, NEIL2, NENF, NEUROD2, NEUROD6, NF2, NFASC, NGRN, NHLH1, NHLH2, NICOL1, NIM1K, NINJ2, NIPA1, NIPAL3, NKAIN2, NKAIN3, NKAIN4, NKIRAS1, NKX2-2, NKX6-2, NLGN1, NLK, NMNAT2, NOL4, NOL7, NOS1AP, NOVA1, NOVA2, NPAS3, NPM2, NR2E1, NRCAM, NRG3, NRGN, NRIP3, NRL, NRSN1, NRSN2, NRXN2, NSF, NSG2, NSL1, NSMF, NSRP1, NTM, NTN3, NTNG2, NTPCR, NTRK2, NTSR2, NUCKS1, NUDCD2, NUDT16, NUDT3, NUTF2, NWD1, NXPE3, NXPH1, NYAP1, NYAP2, OAZ2, OC90, OCIAD1, ODAPH, OGDHL, OGFRL1, OLFM1, OLFM2, OLFM3, OLIG1, OLIG2, OMG, OPALIN, OPCML, OPRK1, OR2K2, OR2L13, OR2L2, OR2M4, OR2T4, OR7A5, OR9A2, OSBPL1A, OTUD7A, OTX2, P2RX7, P2RY12, PAAF1, PACC1, PACS2, PACSIN1, PADI2, PAFAH1B2, PAFAH1B3, PAIP2, PAIP2B, PAK5, PALD1, PALM, PALS1, PANX2, PAPSS1, PAQR4, PAQR6, PAQR8, PAX6, PCBP4, PCDH10, PCDH15, PCDH8, PCDH9, PCLO, PCSK6, PDE1C, PDE4B, PDE6B, PDE6D, PDE6H, PDE8A, PDXP, PDZD7, PEA15, PELI3, PET117, PEX10, PEX16, PEX5, PEX5L, PFDN1, PFDN2, PFDN4, PFDN6, PFN2, PGBD5, PGM2L1, PGPEP1, PHACTR3, PHF24, PHGDH, PHLPP1, PHYHIP, PHYHIPL, PIANP, PIEZO2, PIGX, PIN1, PINK1, PIP4K2A, PIP4P2, PIRT, PITHD1, PITPNC1, PITPNM1, PKP4, PLA2G12A, PLA2G4C, PLAAT3, PLCD3, PLCL1, PLD4, PLEKHA6, PLEKHB1, PLEKHB2, PLEKHH1, PLLP, PLPP4, PLPPR1, PLPPR3, PLPPR4, PLPPR5, PMCH, PMP2, PMVK, PNMA1, PNMA2, PNMA8A, PNMA8B, POC1B, PODXL2, POGK, POLR2F, POLR2I, POLR2K, POLR2M, POLR3G, POLR3H, PON2, POU3F2, POU3F3, POU6F2, PPFIA2, PPM1H, PPP1R16B, PPP1R17, PPP1R1B, PPP1R3E, PPP1R9B, PPP2CA, PPP2CB, PPP2R2B, PPP2R2C, PPP2R5B, PPP3R1, PPP4R4, PRCD, PRDM12, PRDX1, PREPL, PREX1, PRKACB, PRKAR1B, PRKCA, PRKCG, PRKCZ, PRMT2, PRMT8, PRNP, PRR18, PRR7, PRRT1, PRRT3, PRTFDC1, PRXL2B, PSAT1, PSD2, PSD3, PSEN1, PSME3IP1, PSRC1, PSTK, PTGDS, PTK2, PTN, PTP4A2, PTPN11, PTPN5, PTPRA, PTPRD, PTPRN2, PTPRZ1, PTS, PURG, PVALB, PXK, PYCR2, QDPR, QKI, QTMAN, R3HCC1, RAB11FIP4, RAB18, RAB22A, RAB28, RAB30, RAB3A, RAB3C, RAB3IP, RAB40B, RAB4A, RAB4B, RAB5A, RAB6A, RAB6B, RAB6C, RABEP1, RAC1, RAC3, RALGDS, RALYL, RANBP3L, RANGAP1, RAP1GDS1, RAP2A, RAPGEF4, RAPGEF5, RASGEF1A, RASGRF1, RASGRF2, RASGRP3, RASL10A, RASSF2, RBM11, RBM48, RBSN, RBX1, RCAN1, RCBTB1, RCHY1, REEP2, RELL2, RESP18, RET, RFFL, RFK, RFTN2, RFX4, RGR, RGS11, RGS20, RGS4, RGS6, RGS7, RGS8, RHBDD2, RHBDL1, RHBDL2, RHBDL3, RHOU, RIDA, RIMKLA, RIMS1, RIMS3, RIMS4, RIPPLY2, RIT2, RLBP1, RLIG1, RMDN3, RND2, RNF11, RNF112, RNF13, RNF130, RNF14, RNF141, RNF144A, RNF157, RNF170, RNF175, RNF182, RNF187, RNF20, RNF208, RNF220, RNFT2, ROBO2, ROGDI, ROM1, RPE65, RPH3A, RPP25, RPRD1A, RPS19BP1, RPS6KC1, RPS6KL1, RSPO2, RTF2, RTKN, RTL1, RTL6, RTN1, RTN3, RTN4, RTP5, RUFY2, RUFY3, RUNDC3A, RUNDC3B, S100A1, S100A13, S100B, S1PR5, SALL1, SALL2, SALL3, SAMD1, SAMD12, SAMD14, SAMD8, SANBR, SAP18, SAPCD2, SARAF, SBK1, SC5D, SCAMP1, SCAMP5, SCAPER, SCD, SCD5, SCG2, SCG3, SCG5, SCHIP1, SCN1A, SCN2A, SCN2B, SCN3A, SCN3B, SCOC, SCRG1, SCRN1, SCRN3, SCRT2, SDC3, SEC11C, SEC14L2, SEC14L5, SEC61A2, SEC62, SECISBP2L, SELENOT, SELENOW, SEMA4D, SEMA6A, SEMA6B, SEPTIN3, SEPTIN4, SEPTIN7, SEPTIN8, SERGEF, SERINC1, SERP2, SERPINI1, SEZ6, SEZ6L, SEZ6L2, SFT2D1, SFXN5, SGK3, SGSM1, SGTB, SH3GL2, SH3GL3, SH3TC2, SHANK1, SHISA4, SHISA6, SHISA7, SHISA9, SHTN1, SIAH3, SIGLEC8, SIK3, SIRPA, SIRT2, SKA2, SKP1, SLAIN1, SLC10A4, SLC12A5, SLC14A1, SLC15A5, SLC17A6, SLC17A7, SLC18A2, SLC18B1, SLC1A2, SLC1A3, SLC1A4, SLC22A15, SLC22A17, SLC24A2, SLC24A4, SLC25A18, SLC25A22, SLC25A23, SLC25A33, SLC29A4, SLC2A13, SLC2A6, SLC30A9, SLC32A1, SLC35A5, SLC35D3, SLC35F1, SLC35F3, SLC36A4, SLC39A12, SLC44A1, SLC45A1, SLC48A1, SLC4A10, SLC4A8, SLC5A11, SLC6A1, SLC6A11, SLC6A12, SLC6A15, SLC6A17, SLC6A3, SLC6A9, SLC7A11, SLC7A14, SLC7A5, SLC9A9, SLCO1A2, SLCO1C1, SLIRP, SLIT1, SLITRK1, SLITRK5, SMIM13, SMIM17, SMIM18, SMIM29, SMIM8, SMOC1, SMOX, SNAP25, SNAP91, SNCA, SNCB, SNCG, SNN, SNORC, SNPH, SNRNP25, SNRNP27, SNRPN, SNTG1, SNU13, SNURF, SNX10, SNX24, SNX27, SNX30, SNX32, SNX6, SOD1, SORCS3, SOWAHA, SOX1, SOX11, SOX14, SOX2, SOX8, SP9, SPAG16, SPAG9, SPAST, SPATA2, SPCS2, SPECC1, SPHK2, SPOCK2, SPOCK3, SPP1, SPRYD7, SPTAN1, SPTBN4, SPTLC2, SPX, SRARP, SRGAP3, SRI, SRP14, SRP9, SRPK2, SRRM3, SRRM4, ST18, ST8SIA1, ST8SIA3, ST8SIA6, STAMBP, STARD3NL, STAU2, STH, STK32A, STK32C, STK39, STMN1, STMN2, STMN3, STMN4, STOML1, STON2, STOX1, STOX2, STRN, STX1B, STXBP1, STXBP3, SUGT1, SULT1C4, SULT4A1, SUMO3, SV2A, SV2B, SV2C, SVIP, SVOP, SYN3, SYNDIG1, SYNDIG1L, SYNGR1, SYNGR3, SYNJ1, SYNJ2, SYNPR, SYT1, SYT11, SYT13, SYT17, SYT2, SYT3, SYT4, SYT5, SYT6, SYT9, TACR3, TAF13, TAFA1, TAFA2, TAFA5, TAGLN3, TAOK3, TARS3, TATDN3, TBC1D12, TBC1D9B, TBCB, TBKBP1, TBR1, TCAIM, TCEA2, TCEANC2, TCFL5, TECPR2, TERF2IP, TEX2, TF, TFAP2E, TFPT, TGFA, TH, THAP10, THRA, TJAP1, TLCD5, TMA7, TMC7, TMCC2, TMCC3, TMEFF1, TMEFF2, TMEM121, TMEM126B, TMEM130, TMEM132A, TMEM132D, TMEM132E, TMEM144, TMEM145, TMEM14A, TMEM151A, TMEM151B, TMEM160, TMEM167A, TMEM169, TMEM17, TMEM170B, TMEM178A, TMEM179, TMEM196, TMEM200C, TMEM219, TMEM229A, TMEM229B, TMEM235, TMEM240, TMEM271, TMEM278, TMEM42, TMEM59L, TMEM63A, TMEM74, TMEM9B, TMIE, TMIGD3, TMOD2, TMTC2, TMTC4, TNFRSF21, TNK2, TNKS, TNPO2, TNR, TP53BP2, TP53INP2, TP53TG5, TPD52, TPGS2, TPPP, TRAK2, TRAM1L1, TREM2, TRIM2, TRIM23, TRIM37, TRIM41, TRIM46, TRIM59, TRIM67, TRIM9, TRPM2, TRPM3, TRPV5, TRUB2, TSC22D4, TSEN15, TSN, TSPAN3, TSPAN5, TSPYL4, TTBK1, TTC1, TTC3, TTC7B, TTC9B, TTL, TTLL11, TTLL7, TTYH1, TTYH2, TUB, TUBA1A, TUBA1B, TUBB2A, TUBB2B, TUBB3, TUBB4A, TUBG2, TULP4, TUSC2, TVP23A, TXNL4A, TYRO3, UBAP1L, UBB, UBE2F, UBE2L3, UBE2M, UBE2V2, UBL3, UBL5, UCHL1, UCN, UFC1, UGT8, UHMK1, ULK2, UNC13C, UNC5B, UNC80, UNCX, UPF3A, URI1, UROS, USE1, USF2, USP46, VAMP1, VAMP2, VAMP3, VAPB, VASH1, VAT1L, VAX1, VPS37D, VPS41, VSNL1, VSTM2A, VSTM2B, VSTM5, VSX1, VTI1B, VWC2L, VXN, WASF1, WASF3, WBP2, WDFY3, WDR47, WDR49, WDR7, WDR83, WNK1, WNT10B, WNT7A, WSB2, WSCD1, WWC1, WWOX, YJEFN3, YKT6, YPEL4, YWHAE, YWHAG, YWHAH, YWHAQ, ZAR1, ZBED11, ZBTB14, ZBTB8B, ZCCHC17, ZCCHC24, ZCRB1, ZDHHC14, ZDHHC20, ZDHHC22, ZEB2, ZFAND2A, ZFP1, ZFP57, ZFP90, ZFR, ZFYVE16, ZFYVE19, ZIC1, ZIC2, ZIC4, ZNF138, ZNF189, ZNF24, ZNF285, ZNF326, ZNF365, ZNF385A, ZNF404, ZNF415, ZNF428, ZNF470, ZNF536, ZNF664, ZNF680, ZNF708, ZNF713, ZNF738, ZNF771, ZNF853, ZNF883, ZSCAN32, ZSWIM7, ZSWIM9
Column: 41467_2020_20087_MOESM11_ESM.xlsx-Supplementary_Data_8B-FinucaneSEG_Brain_Substantia_nigra
Caption: S-LDSC. We determined that the non-coding annotations retained the bulk of the overall signals (**8**)  Supplementary Dataset 8

Paper: PMC7721881 (part 38 of 81)
